Gene lists read by software from the paper's tables and supplementary files (Rummagene). Names were converted to human gene symbols, whatever the organism studied; row order is not kept.

Genes (33): ABCG8, ABO, ANKS1A, APOA5, APOB, BCAP29, CDKN2A, COL4A1, CXCL12, CYP17A1, FLT1, HDAC9, HHIPL1, HNF1A, IL6R, JCAD, KCNE2, KCNK5, LDLR, LIPA, LPA, MIA3, MRAS, PHACTR1, PLPP3, RASD1, SH2B3, SMG6, SORT1, TRIB1, UBE2Z, WDR12, ZC3HC1
Column: Data_Sheet_1.docx-0-Gene_Locus
Caption: estimate (natural log of published odds ratio) for each of the SNPs seen in **Supplementary Table 1**  Click here for additional data file

Paper: PMC8007777
